Paper: PMC6627244 (part 4 of 5)
Gene lists read by software from the paper's tables and supplementary files (Rummagene). Names were converted to human gene symbols, whatever the organism studied; row order is not kept.

Column: EMBJ-38-e101109-s006.xlsx-comparison_details-Centrosome-Cilia_interface_cycling_Gupta_et_al_2015
Caption: al for all baits (top left) or individual satellite components, as indicated (details in **Table EV4**)  Table EV4  Click here for additional data file
Genes (1395): AAAS AAK1 AAR2 AASDHPPT AATF ABCC1 ABCC5 ABCD3 ABCE1 ABHD12 ABLIM1 ABRACL ABTB3 ACBD3 ACSL3 ACTR10 ACTR1A ACTR1B ACTR2 ACTR3 ADCY9 ADD1 ADD3 ADGRL2 ADIPOR2 ADSL AGK AGPAT1 AHCY AHCYL1 AHI1 AIP AKAP1 AKAP11 AKAP5 AKIP1 AKT2 AKTIP ALDH3A2 ALG3 ALG6 ALG9 ALMS1 ANAPC1 ANAPC5 ANK2 ANKHD1-EIF4EBP3 ANKLE2 ANKRD17 ANKRD26 ANKRD28 ANKRD52 ANKS6 ANO6 ANXA1 AP2B1 AP2S1 AP3B1 AP3D1 AP3M1 AP4B1 AP4E1 AP4S1 APBB1 APC APMAP APOL2 APP ARCN1 ARFGAP2 ARFGAP3 ARFGEF3 ARFIP1 ARGLU1 ARHGAP1 ARHGAP21 ARHGAP29 ARHGEF18 ARHGEF2 ARID1B ARL6IP5 ARPC3 ARRB2 ASIC1 ASPH ATAD3A ATG2B ATP11C ATP13A1 ATP1A1 ATP2A2 ATP2B1 ATP2B4 ATP5MG ATP6AP1 ATP6AP2 ATP6V0A1 ATP6V1B1 ATP6V1F ATP7A ATXN10 AUP1 AURKA AURKB B9D1 B9D2 BAG2 BAG3 BAIAP2 BAIAP2L1 BANF1 BCAP31 BCKDHB BCL10 BCR BET1 BET1L BICD1 BICD2 BIRC6 BLOC1S1 BLZF1 BRI3BP BSDC1 BSN BTF3 BTRC C18orf32 C19orf25 C1orf35 C2CD3 CACHD1 CACNA1A CACTIN CACYBP CAD CALM2 CALR CALU CAMK2B CAMK2D CAMLG CAMSAP1 CAMSAP2 CAMSAP3 CANX CAPZA1 CAPZA2 CARHSP1 CARMIL1 CASK CAV1 CBARP CBL CC2D1A CC2D2A CCAR2 CCDC102A CCDC112 CCDC124 CCDC138 CCDC14 CCDC18 CCDC22 CCDC47 CCDC57 CCDC61 CCDC66 CCDC77 CCDC85C CCDC92 CCHCR1 CCNB1 CCNB2 CCP110 CCSER2 CCT2 CCT3 CCT4 CCT5 CCT6A CCT7 CCT8 CCZ1B CD2AP CD99 CD99L2 CDC123 CDC25C CDC37 CDCA2 CDCA3 CDK4 CDKAL1 CEMIP2 CENPH CEP104 CEP120 CEP128 CEP131 CEP135 CEP15 CEP152 CEP162 CEP164 CEP170 CEP170B CEP19 CEP192 CEP20 CEP290 CEP295 CEP350 CEP41 CEP43 CEP44 CEP55 CEP57L1 CEP63 CEP72 CEP76 CEP83 CEP85 CEP85L CEP89 CEP95 CEP97 CERS1 CERS2 CETN2 CETN3 CFAP410 CFAP97 CHD8 CHID1 CHMP7 CHP1 CHPT1 CHTOP CIP2A CISD2 CKAP2 CKAP2L CKAP4 CKAP5 CKB CLASP1 CLASP2 CLCC1 CLCN7 CLGN CLINT1 CLIP1 CLNS1A CLPTM1L CLTC CNIH4 CNNM2 CNNM3 CNOT1 CNOT10 CNOT11 CNOT3 CNOT7 CNOT9 CNPY2 CNTRL CNTROB COG3 COLGALT1 COMMD2 COMMD3 COMMD3-BMI1 COMMD4 COMMD6 COMMD8 COPA COPB1 COPB2 COPE COPG1 COPS3 COPS4 COPZ1 CPD CPNE8 CPVL CRK CRKL CRTC3 CRYBG3 CSK CSNK1A1 CSNK1D CSNK1E CSNK2A2 CSPP1 CSRP2 CSTPP1 CTBP1 CTNNB1 CTNND1 CTSV CTTNBP2NL CUL1 CUL4B CXADR CYB5R3 CYLD CYP51A1 DAD1 DAPK3 DBT DCAF7 DCDC2 DCLK1 DCLK2 DCP1B DCPH1 DCTN1 DCTN2 DCTN3 DCTN4 DCTN5 DCTN6 DDOST DDRGK1 DDX23 DDX24 DDX3Y DDX47 DDX54 DDX56 DEPDC1B DERL2 DGKE DHCR7 DHRS7 DHX30 DHX35 DIAPH3 DLG1 DLG5 DLGAP5 DNAAF10 DNAAF2 DNAJA1 DNAJA2 DNAJB11 DNAJB6 DNAJC1 DNAJC10 DNAJC3 DNAJC7 DNM2 DNMBP DPY19L3 DRG2 DSC2 DSG2 DSP DST DVL1 DVL2 DVL3 DYNC1H1 DYNC1I2 DYNC1LI1 DYNC1LI2 DYNC2I1 DYNC2I2 DYNLL1 DYNLL2 DYNLRB1 DYNLT1 DYNLT2B EBAG9 EBP ECD ECH1 EDC3 EFNB1 EFNB2 EFR3B EHBP1 EI24 EIF2AK3 EIF4ENIF1 ELAC2 ELF2 EMC1 EMC10 EMC2 EMC3 EMC4 EMC6 EMC7 EMC8 EMD EML1 EML4 EMSY ENAH ENO2 ENTR1 EPB41L1 EPB41L5 EPHA2 EPHA7 EPPK1 EPS15 ERAP2 ERBIN ERC1 ERGIC2 ERLEC1 ERLIN2 ERO1A ERO1B ERP29 ERVK3-1 ESS2 ESYT1 ESYT2 ETFA ETFB EVC2 EXOC3 EXOC4 F11R FAAP20 FADS2 FAM161A FAM171A1 FAM171A2 FAM171B FAM91A1 FANCI FBF1 FBXO22 FBXW11 FERMT2 FKBP10 FKBP15 FKBP2 FKBP4 FKBP8 FLII FLOT1 FLOT2 FLVCR1 FNDC3A FOXO3 FSD1 FTSJ1 FZD6 GAB1 GANAB GARRE1 GAS2L3 GCC1 GEN1 GFPT1 GIGYF1 GIGYF2 GKAP1 GLMN GLUD1 GLUD2 GNAO1 GNL3 GOLGA5 GOPC GORAB GORASP2 GOSR1 GOSR2 GPAT4 GPATCH1 GPC4 GPHRA GPI GPR107 GPR108 GPRC5A GPS1 GPS2 GPX1 GPX4 GRAMD1A GRB2 GRIP1 GRM5 GSE1 GTPBP1 GTSE1 GYS1 HACD3 HAUS1 HAUS2 HAUS3 HAUS4 HAUS5 HAUS6 HAUS7 HAUS8 HBS1L HCFC1 HDAC3 HECTD1 HERC2 HGS HINT1 HLA-A HM13 HMGB2 HMGN1 HMGN3 HMMR HMOX2 HOOK3 HS1BP3 HSBP1 HSD17B4 HSDL2 HSP90AA1 HSP90AB1 HSP90B1 HSPA12A HSPA1B HSPA1L HSPA2 HSPA4 HSPA5 HSPA6 HSPA8 HSPBP1 HSPH1 HTATSF1 HYOU1 HYPK IARS2 IBTK IDH3B IFT20 IFT22 IFT54 IFT57 IFT74 IFT81 IGF2BP2 IGF2R IKBIP INA INO80B INSR INVS IPMK IPO11 IPO4 IPO5 IPO7 IPO8 IPO9 IQCB1 IQSEC1 IRAK1 IRF5 IRS4 ISCA1 ISOC1 ITGA6 ITGB1 ITM2C ITSN2 JAG2 JPH1 JUP KANK2 KATNA1 KCNC4 KCTD12 KDELR2 KDM1A KEAP1 KIAA0319L KIAA0586 KIAA0753 KIAA1217 KIAA1328 KIAA1549 KIAA1671 KIDINS220 KIF14 KIF1A KIF1B KIF23 KIF2A KIF2C KIF7 KIFBP KIRREL1 KIZ KLC1 KLC2 KLC4 KLF12 KLHL9 KMT2A KNL1 KNSTRN KRTCAP2 KTN1 LARP1B LASP1 LATS1 LATS2 LBR LCA5 LEMD3 LIMCH1 LIMD1 LIN54 LMAN1 LMBR1L LMF2 LMO7 LNPEP LNPK LONP1 LPCAT3 LRBA LRIF1 LRP2 LRPAP1 LRRC2 LRRC47 LRRC49 LRRC59 LRRCC1 LSG1 LSM14B LSR LTV1 LUC7L2 LUZP1 LYN LZTS2 MACO1 MAGED1 MAGT1 MANF MAP1S MAP2 MAP2K1 MAP4K4 MAP7 MAP7D1 MAP7D2 MAP7D3 MAP9 MAPK1IP1L MAPK9 MAPRE1 MAPRE2 MAPRE3 MAPT MARK2 MARK3 MARVELD2 MASTL MB21D2 MBOAT2 MBOAT7 MCAM MCM10 MCM2 MCTS1 MED29 MED4 MESD MGST3 MIA3 MIB1 MICAL3 MIIP MINPP1 MIS18A MIS18BP1 MKS1 MLEC MLLT10 MMGT1 MOB2 MOB4 MOCS2 MOGS MOSPD2 MPHOSPH9 MPP7 MRE11 MRTFA MTAP MTCH2 MTDH MTMR6 MTPN MTR MTUS1 MYCBPAP MYO9A NAA10 NAA15 NACA NAP1L1 NAP1L4 NARS1 NAV1 NBR1 NCAPD2 NCAPH NCBP3 NCK2 NCKAP1 NCKAP5L NCKIPSD NCLN NCOA2 NCOR1 NCS1 NDC1 NDC80 NDE1 NDEL1 NDRG1 NDUFA5 NDUFS3 NEBL NECAP2 NECTIN2 NEDD1 NEK1 NEK2 NEK4 NEK8 NENF NEURL4 NFRKB NIBAN2 NIN NINL NKRF NMD3 NME7 NMT1 NNT NOB1 NOL10 NOL11 NOP58 NOTCH1 NOTCH2 NPHP1 NPHP4 NPLOC4 NR3C1 NRBF2 NRBP1 NSA2 NSDHL NT5C2 NUCB2 NUDC NUDCD2 NUDCD3 NUF2 NUFIP2 NUMB NUP107 NUP133 NUP155 NUP205 NUP210 NUP50 NUP58 NUP88 NUP98 NVL OBI1 OCIAD1 OCLN OCRL ODF2 ODF2L OFD1 OGA OGT ORMDL3 OS9 OSBPL11 OSBPL8 P3H1 P4HA1 P4HB PACSIN2 PAFAH1B1 PAK4 PALD1 PALLD PALM PALS1 PANX1 PAPOLG PARD3 PASK PAWR PCBP3 PCM1 PCNT PDCD11 PDCD2L PDCD5 PDCL PDCL3 PDHA1 PDIA3 PDIA4 PDIA6 PDLIM5 PDLIM7 PDXDC1 PDZD11 PDZD8 PDZRN3 PEA15 PELO PFDN1 PFDN2 PFDN4 PFDN5 PFDN6 PGRMC1 PGRMC2 PHACTR4 PHF21A PHIP PHLDB2 PIBF1 PIGK PIGS PIGT PIGU PIH1D1 PIK3C2A PIK3R1 PIN1 PKMYT1 PKN2 PKP2 PKP4 PLD3 PLEKHA1 PLEKHA5 PLEKHA7 PLEKHG1 PLK1 PLK4 PLOD1 PLOD2 PLOD3 PMPCB PMS1 POC1A POC1B POC5 PODXL POFUT1 POGLUT3 POLR2E POLR2M POMK POR PPFIBP1 PPIB PPP1CA PPP1R13B PPP1R21 PPP1R9B PPP2R1A PPP2R2A PPP2R2B PPP2R3C PPP6C PPP6R1 PPP6R3 PRAF2 PRC1 PREB PRKACA PRKCI PRKCSH PRMT3 PROSER3 PRPF38B PRPS1 PRPS2 PRRC2B PRRT3 PSMC3 PSMC4 PSMD1 PSMD14 PSMD2 PSMD4 PSMD7 PSMG1 PTAR1 PTDSS1 PTDSS2 PTPN1 PTPN12 PTPN13 PTPN2 PUS1 PWP2 PYCR1 PYCR2 R3HCC1L RAB11B RAB11FIP1 RAB18 RAB1A RAB2A RAB35 RAB3IP RAB5B RAB6A RAB7A RAB8A RABEP1 RABL3 RABL6 RAD23B RAD50 RAE1 RAI14 RALGAPA1 RALY RAPGEF6 RASAL2 RASSF8 RAVER1 RBFOX2 RBM14-RBM4 RBM15 RBMX RBSN RCN1 RCN2 RCOR1 RCOR3 REEP4 RELA RELL1 RER1 RETREG1 RFC5 RFT1 RGPD1 RGPD3 RHBDD2 RHBDD3 RHOA RIMOC1 RINT1 RIOK1 RIOK2 RIPK2 RNH1 ROR2 RPAP2 RPAP3 RPF2 RPGR RPGRIP1 RPGRIP1L RPN1 RPN2 RRM1 RRM2 RTL9 RTN3 RTN4 RTTN RUSF1 RUVBL1 SACK1B SACK1D SACK1H SAMD4B SAMD8 SAMHD1 SASS6 SAV1 SCAMP1 SCAMP3 SCARB1 SCD SCD5 SCFD1 SCLT1 SCRIB SCYL2 SCYL3 SDAD1 SDCBP SDCCAG8 SDF2L1 SDHC SEC11A SEC16A SEC22B SEC23A SEC23B SEC23IP SEC24A SEC24B SEC24C SEC63 SECISBP2 SEL1L SELENOH SEMA6A SENP2 SENP3 SERPINH1 SETD7 SGPL1 SH3GLB2 SH3KBP1 SH3RF1 SHC1 SHISA2 SHKBP1 SIGMAR1 SIL1 SIPA1L1 SIPA1L2 SIPA1L3 SIRT1 SIRT2 SKA1 SKA2 SKA3 SLAIN2 SLC12A2 SLC12A4 SLC12A7 SLC19A1 SLC1A3 SLC1A4 SLC1A5 SLC20A1 SLC20A2 SLC25A12 SLC29A1 SLC30A1 SLC30A5 SLC30A6 SLC33A1 SLC35F2 SLC38A1 SLC38A2 SLC39A10 SLC39A14 SLC39A6 SLC3A2 SLC4A7 SLC5A6 SLC6A15 SLC6A6 SLC6A8 SLC6A9 SLC75A1 SLC7A2 SLC7A5 SLC9A1 SLCO4A1 SLCO4C1 SLFN11 SLTM SMAP2 SMARCAD1 SMC2 SMG5 SMG7 SMG9 SMPD4 SNAP23 SNAP47 SNAPIN SNU13 SNX17 SNX19 SNX27 SNX30 SNX9 SOAT1 SORBS1 SPAG5 SPART SPATA2 SPATA24 SPATA2L SPATS2 SPATS2L SPC24 SPC25 SPCS1 SPCS2 SPCS3 SPEN SPICE1 SPRY4 SPTBN5 SQSTM1 SRA1 SRBD1 SRGAP2 SRP72 SRP9 SRPK1 SRPRA SRPRB SRSF10 SRSF2 SSBP1 SSR1 SSR3 SSRP1 SSX2IP ST7 STAM STAM2 STEAP3 STIL STIM1 STIM2 STIP1 STK26 STK3 STK4 STOM STRN4 STT3B STUB1 STX10 STX12 STX18 STX5 STX6 STX7 STX8 STXBP4 SUGT1 SUN1 SUPT16H SURF4 SVIL SYAP1 SYNM SYNRG TAB1 TAB2 TAF12 TAF2 TALDO1 TANC1 TANK TARBP1 TASOR TBC1D15 TBC1D19 TBC1D22B TBC1D2B TBC1D31 TBC1D5 TBCE TBCEL TBK1 TBL1XR1 TBL2 TBL3 TCHP TCP1 TCTN1 TCTN2 TCTN3 TDRD3 TENM1 TEX2 TEX264 TEX9 TFRC THEM6 TIGAR TIMM23B TJP1 TJP2 TLCD1 TLCD2 TMCO1 TMED10 TMED2 TMED9 TMEM109 TMEM115 TMEM120B TMEM160 TMEM161A TMEM17 TMEM209 TMEM214 TMEM216 TMEM237 TMEM256 TMEM35B TMEM38B TMEM43 TMEM51 TMEM67 TMEM87A TMEM9 TMF1 TMPO TMSB10 TMTC3 TMX1 TMX3 TMX4 TNIP1 TNPO1 TNRC6A TNRC6B TNRC6C TOGARAM1 TOP2A TOP2B TOP3B TOR1A TOR1AIP1 TOR1AIP2 TOX3 TP53 TP53BP2 TP53I11 TPGS1 TRA2B TRIM13 TRIM2 TRIM26 TRIM36 TRIM37 TRIM41 TRIM62 TRIM9 TRIO TRIP11 TRIP12 TRIP6 TROAP TSFM TSNAX TSR1 TTC1 TTC12 TTC13 TTC28 TTC4 TTF2 TTK TTLL12 TTLL4 TTLL5 TUBA1A TUBA1C TUBA8 TUBAL3 TUBB TUBB2B TUBB4A TUBB4B TUBGCP2 TUBGCP3 TXLNA TXLNG TXNDC16 TXNDC5 TXNDC9 TYMS UBE2G2 UBE2J1 UBE2O UBIAD1 UBR4 UBXN4 UGGT1 UGGT2 UGT8 UNC45A UNC5B UNC5C UNC93B1 UPF1 UQCRC1 URI1 USO1 USP22 USP36 USP54 UTRN UXT VAMP2 VAMP3 VAMP4 VAMP7 VAMP8 VANGL1 VANGL2 VAPA VAPB VARS1 VAT1 VBP1 VCPIP1 VEZT VKORC1L1 VMA12 VMA21 VMA22 VMP1 VN1R5 VPS33A VPS33B VPS45 VPS50 VPS51 VRK2 WAPL WASHC1 WASHC2C WASHC3 WASHC4 WASHC5 WDCP WDR11 WDR41 WDR45 WDR6 WDR62 WDR77 WDR81 WDR83 WLS WRAP73 XIAP XPC XRN1 YARS2 YEATS2 YES1 YIF1A YKT6 YTHDC2 YTHDF1 YTHDF2 YTHDF3 YWHAE YWHAG YWHAH ZBTB21 ZC2HC1A ZC3H14 ZC3H15 ZC3HAV1 ZDBF2 ZDHHC20 ZDHHC5 ZMPSTE24 ZNF280C ZNF318 ZNF326 ZNF598 ZNF622 ZSWIM8

Column: EMBJ-38-e101109-s006.xlsx-comparison_details-CCDB
Caption: al for all baits (top left) or individual satellite components, as indicated (details in **Table EV4**)  Table EV4  Click here for additional data file
Genes (1529): AAAS AACS AATF ABCA13 ABCG2 ACADM ACADS ACADSB ACAT1 ACOT9 ACTR10 ACTR1A ACTR1B ADAMTS9 ADCY3 ADCY8 ADGRV1 ADH5 AFG3L2 AGPAT2 AHI1 AHSP AJUBA AK1 AK2 AK5 AK7 AK8 AKAP7 AKAP9 AKT1 ALCAM ALDH1A1 ALDOB ALMS1 ALOX12B ALPK1 ALPK3 ALS2 AMT ANAPC1 ANAPC10 ANAPC11 ANAPC13 ANAPC2 ANAPC4 ANAPC7 ANK3 ANKAR ANKRD26 ANKRD31 ANKRD42 ANLN ANPEP ANTXR1 ANXA11 AP1M1 APC APEX1 APMAP APOA4 APOL6 APPL1 AQP5 ARF4 ARHGAP29 ARHGAP40 ARHGEF10 ARIH2 ARL13B ARL2 ARL2BP ARL3 ARL6 ARL6IP6 ARRB2 ASAP1 ASIC2 ASNS ASPH ASPM ASRGL1 ATG12 ATG4A ATG5 ATP2A3 ATP5F1A ATP6V0D1 ATP6V1B1 ATR ATXN10 AUNIP AURKA AURKB AURKC AVEN B4GALNT2 B9D1 B9D2 BAALC BARD1 BBC3 BBOF1 BBS1 BBS10 BBS12 BBS2 BBS4 BBS5 BBS7 BBS9 BCAR3 BCKDHB BCL2L1 BCO1 BICD1 BICD2 BICDL1 BIRC5 BIRC6 BKGD BLOC1S2 BLOC1S6 BLTP1 BLTP3A BMX BNC1 BPIFA1 BRAF BRCA1 BRCA2 BRMS1 BRMS1L BRSK1 BTBD8 BTN3A3 BUD31 C10orf90 C1orf53 C2CD3 C7orf57 C9orf40 CABCOCO1 CAD CALCR CALM1 CALM2 CALM3 CAMK2G CAMKV CAPRIN2 CAPS2 CAPSL CAPZB CASP3 CASP8 CATSPER4 CATSPERD CBS CBY1 CC2D2A CCDC102A CCDC14 CCDC146 CCDC15 CCDC18 CCDC180 CCDC181 CCDC28B CCDC34 CCDC39 CCDC40 CCDC57 CCDC60 CCDC61 CCDC63 CCDC66 CCDC68 CCDC77 CCDC88B CCHCR1 CCL13 CCNA1 CCNA2 CCNB1 CCNB2 CCND1 CCNE1 CCNE2 CCNF CCP110 CCSAP CCSER2 CCT2 CCT3 CCT4 CCT5 CCT8 CD300E CD36 CD55 CD82 CDC14A CDC16 CDC20 CDC25B CDC26 CDC27 CDC42BPG CDC45 CDC5L CDC6 CDCA4 CDH15 CDH23 CDH3 CDK1 CDK11A CDK11B CDK2 CDK20 CDK5RAP2 CDK5RAP3 CDKL2 CDKN1A CEMIP CENPE CENPF CENPH CENPU CEP104 CEP112 CEP120 CEP128 CEP131 CEP135 CEP152 CEP162 CEP164 CEP170 CEP19 CEP192 CEP20 CEP250 CEP290 CEP295 CEP350 CEP41 CEP43 CEP44 CEP55 CEP57 CEP57L1 CEP63 CEP68 CEP70 CEP72 CEP76 CEP78 CEP83 CEP85 CEP85L CEP89 CEP97 CES1 CETN1 CETN2 CETN3 CFAP100 CFAP119 CFAP126 CFAP161 CFAP20 CFAP206 CFAP251 CFAP263 CFAP299 CFAP410 CFAP418 CFAP43 CFAP44 CFAP45 CFAP47 CFAP52 CFAP57 CFAP58 CFAP61 CFAP65 CFAP69 CFAP70 CFAP74 CFAP77 CFAP91 CFAP96 CFI CHAF1B CHD4 CHD5 CHD6 CHD7 CHEK1 CHEK2 CHGB CHMP1A CHMP3 CHPF CHST15 CHSY1 CHUK CIART CIMAP1A CISD3 CKAP2 CKAP2L CKAP5 CLASP1 CLDN2 CLDND1 CLEC11A CLEC17A CLGN CLIC4 CLIC6 CLIP1 CLMB CLPX CLRN1 CMYA5 CNGA2 CNGA4 CNGB1 CNOT1 CNOT3 CNRIP1 CNTLN CNTN2 CNTNAP2 CNTRL CNTROB COLEC10 COMTD1 COP1 CP CPA4 CPD CPLANE1 CRABP1 CRACR2B CRB3 CRISP1 CRNKL1 CROCC CRYAB CRYL1 CSE1L CSK CSNK1A1 CSNK1D CSNK1E CSNK2A1 CSNK2A2 CSNK2A3 CSPP1 CTAG2 CTBP1 CTCF CTNNB1 CTNND1 CTSZ CUEDC1 CUL1 CUL2 CYB5B CYB5D1 CYB5D2 CYP2F1 CYP4B1 CYSRT1 DAPK1 DAPK3 DARS1 DBT DCAF12 DCAF13 DCAF6 DCDC2 DCTN1 DCTN2 DCTN3 DCTN4 DCTN5 DCTN6 DCX DCXR DDHD2 DDX11 DENND10 DENND3 DFFB DHRS1 DIS3L DISC1 DLEC1 DLGAP5 DMAC2L DMGDH DNAAF1 DNAAF11 DNAAF19 DNAAF2 DNAAF3 DNAAF4 DNAAF5 DNAAF6 DNAH1 DNAH10 DNAH11 DNAH2 DNAH5 DNAH6 DNAH9 DNAI1 DNAI2 DNAI3 DNAI4 DNAI7 DNAJC12 DNAJC8 DNAL1 DNAL4 DNALI1 DPCD DPF2 DPH2 DPY30 DPYS DPYSL2 DRC1 DRC11 DRC12 DRC2 DRC3 DRC4 DRC5 DRC7 DRC8 DRC9 DRD1 DRD2 DRD5 DVL1 DYDC1 DYDC2 DYNC1H1 DYNC1I1 DYNC1LI1 DYNC1LI2 DYNC2H1 DYNC2I1 DYNC2I2 DYNC2LI1 DYNLL1 DYNLL2 DYNLRB1 DYNLRB2 DYNLT1 DYNLT2B DZIP1 DZIP1L EBNA1BP2 ECHS1 ECPAS EDRF1 EEA1 EEF1B2 EEF2 EFCAB10 EFEMP2 EFHB EFHC1 EIF2S1 EIPR1 ELAPOR1 EMC3 EMILIN1 ENDOU ENGASE ENKD1 ENKUR ENO2 ENTR1 EP300 EPB41 EPHX1 EPM2A ERCC6L ERGIC1 ERICH3 ERICH5 ERP44 ESPL1 ESRP2 ETFA EVC EVC2 EWSR1 EXOC3 EXOC4 EXOC5 EXOC6 EXOC6B EXOC7 EYA4 FA2H FAAH FAHD1 FAM110A FAM110B FAM110C FAM161A FAM241B FAM81B FBF1 FBXL7 FBXO40 FBXW11 FBXW5 FEZ1 FITM1 FKBP11 FLII FLNA FLOT1 FMO5 FOXJ1 FOXP1 FRMD4B FRMD5 FRMD8 FTCD FTSJ3 FUZ G6PD GADD45A GAL3ST4 GALNTL5 GCDH GDI2 GET1 GGT6 GGT7 GIMAP5 GIMAP7 GINS4 GIT1 GKAP1 GLG1 GLI1 GLI2 GLI3 GLIS2 GLS2 GLUL GLYAT GMPPB GNAL GNB1L GOLGA2 GOLGA3 GOLGA5 GOSR2 GP1BA GPD2 GPR132 GPR161 GPR62 GPRC5C GPS1 GPSM2 GPX4 GPX7 GRB10 GRB2 GSK3A GSK3B GSN GSTM2 GSTP1 GUK1 H3-3A H3-3B HACD3 HADH HADHA HAP1 HARBI1 HASPIN HAUS1 HAUS2 HAUS3 HAUS4 HAUS6 HAUS7 HAUS8 HBEGF HDAC1 HGF HIPK1 HIPK2 HMGB4 HMMR HNF1B HNF4G HOMER2 HOOK3 HPD HSCB HSD17B12 HSD17B14 HSD17B4 HSF1 HSP90AA1 HSP90B1 HSPA1A HSPA1B HSPA2 HSPA5 HSPA8 HSPA9 HSPD1 HTR6 HTT HUNK HYDIN HYLS1 ID1 IFFO2 IFT122 IFT140 IFT172 IFT20 IFT22 IFT25 IFT27 IFT38 IFT43 IFT46 IFT52 IFT54 IFT56 IFT57 IFT70A IFT74 IFT80 IFT81 IFT88 IGFBP4 IKBKB IL17RB IL1RN IL33R IL6 IMMT INCENP INPP1 INPP4B INPP5E INTU INVS IPO5 IPPK IQCB1 IQCH IQUB IRAK1BP1 JADE1 JTB KARS1 KATNA1 KATNAL2 KATNB1 KCNJ3 KCNK10 KCTD16 KCTD4 KDM4A KEAP1 KIAA0319 KIAA0408 KIAA0586 KIAA0753 KIF11 KIF13A KIF14 KIF15 KIF17 KIF19 KIF20B KIF23 KIF24 KIF27 KIF2A KIF2B KIF3A KIF3B KIF3C KIF7 KIF9 KIFAP3 KIFC1 KIFC3 KLHL14 KLHL21 KNG1 KNSTRN KNTC1 KPNA2 KPNA6 KPNB1 KRI1 KRT18 KRTAP27-1 KXD1 LAP3 LATS1 LATS2 LCA5 LCK LCLAT1 LCOR LCP1 LDLRAP1 LGI2 LIN54 LIPT2 LMAN1 LNX1 LONP1 LONRF1 LPP LRGUK LRP2 LRRC20 LRRC23 LRRC34 LRRC45 LRRC59 LRRC7 LRRC72 LRRCC1 LRRK1 LSP1 LZIC LZTFL1 LZTS1 MACROH2A1 MAD1L1 MAD2L1 MAEA MAF MAK MAL MAP1A MAP1B MAP2K1 MAP2K2 MAP3K11 MAP4 MAP4K3 MAP6 MAP7D3 MAPK1 MAPK10 MAPK14 MAPK15 MAPK3 MAPK8 MAPK9 MAPKAPK5 MAPRE1 MAPRE2 MAPT MARCKS MARK1 MASTL MBD1 MCHR1 MCM3 MCPH1 MCRS1 MDH1 MDM2 MEAF6 MECR MED20 MED29 MED31 MEIOB METAP1 MIB1 MICALL1 MID2 MIIP MIS12 MITD1 MKKS MKS1 MLEC MLF1 MMAB MMP14 MNS1 MOCOS MOGS MORN2 MORN3 MORN5 MOS MPC2 MPDZ MPHOSPH9 MPLKIP MRPL4 MRPL47 MRTFA MTCL3 MTMR11 MTRFR MTUS2 MYCBP MYCBP2 MYEF2 MYH15 MYO15A MYO5A MYO6 MYO7A MYOG MZT1 MZT2A MZT2B NAA11 NAE1 NAF1 NAGLU NAPG NASP NAV1 NBEA NCAN NCAPG NDC80 NDE1 NDEL1 NDN NDRG1 NDRG2 NDUFA10 NDUFS1 NEDD1 NEDD9 NEK1 NEK2 NEK4 NEK6 NEK8 NEK9 NEUROD4 NFE2L2 NFU1 NGFR NGLY1 NHERF1 NHLRC1 NIN NINL NIT2 NLRP4 NLRP6 NME1 NME1-NME2 NME2 NME5 NME7 NME8 NOG NOL6 NOTCH4 NOTO NPHP1 NPHP3 NPHP4 NPM1 NRAP NRXN1 NT5C2 NUDC NUDT17 NUDT19 NUDT5 NUF2 NUMA1 NUP107 NUP214 NUP35 NUP37 NUP62 NUP85 NUP93 NUP98 NUTF2 OAZ1 OCRL ODAD1 ODAD2 ODAD3 ODF2 ODF2L OFD1 OGG1 OGT OLA1 ORC1 ORC2 OSCP1 OSGEP OTUD5 P4HB PACRG PACRGL PACSIN1 PACSIN3 PAFAH1B1 PAG1 PAK1 PAK2 PAM PAN3 PAPOLG PARD3 PARD6A PARG PARP1 PARP2 PARP3 PAXIP1 PCARE PCDH15 PCDH19 PCDHB15 PCDHGA1 PCM1 PCNT PCYT2 PDCD6IP PDCL PDE4B PDE4D PDE4DIP PDE6D PDE7A PDE8B PDHB PDIA3 PDPN PDZD7 PEAR1 PGD PGLS PHB1 PHYHD1 PIBF1 PIGK PIK3CA PIK3R1 PIK3R3 PIM1 PKD1 PKD1L1 PKD2 PKD2L1 PKHD1 PKN1 PKP4 PLA2G3 PLA2G6 PLBD2 PLCB1 PLCD3 PLCE1 PLCG1 PLEKHA7 PLEKHH1 PLEKHS1 PLK1 PLK2 PLK3 PLK4 PML PMPCA PNKP PNMA5 PNP PNPLA4 PNPLA7 POC1A POC1B POC5 PODXL POLR3B POLR3H POMK POR PORCN POTEB POTEC POTED POTEE POTEF POTEG POTEH POTEM PPAN PPARA PPIL6 PPM1L PPM1M PPP1CA PPP1CB PPP1CC PPP1R11 PPP1R12A PPP1R2 PPP1R42 PPP1R9A PPP2CA PPP2CB PPP2R3C PPP4C PPP4R1 PPP4R2 PPP4R4 PPY PRC1 PRDM15 PRDX3 PRICKLE3 PRIM2 PRKACA PRKACB PRKAR2A PRKAR2B PRKCB PRKCE PRKCQ PRKD1 PRKD2 PRKD3 PRKN PROCR PROM1 PRSS16 PRSS8 PSEN1 PSEN2 PSKH1 PSMA1 PSMA6 PSMB4 PSMC1 PSMC2 PSMD1 PSMD2 PSMD3 PSME1 PSME2 PSRC1 PTAR1 PTCH1 PTGES3 PTK2 PTK2B PTP4A1 PTPDC1 PTPN13 PTPRQ PTPRR PXDN PXK PXN PYCR3 QRSL1 RAB11A RAB11FIP1 RAB11FIP3 RAB11FIP4 RAB11FIP5 RAB15 RAB17 RAB18 RAB1B RAB21 RAB23 RAB3GAP1 RAB3IP RAB8A RABEP1 RABL2A RABL2B RABL6 RACGAP1 RACK1 RAN RANBP1 RANBP9 RANGAP1 RAP1GAP2 RAPGEF3 RAPH1 RARS1 RASSF1 RB1 RBM39 RENBP REP15 RER1 RFC4 RFX3 RGCC RGS14 RHOB RIC8B RIIAD1 RILPL1 RILPL2 RIOK3 RITA1 RMDN1 RNF103 RNF19A ROCK2 ROPN1L RP1 RP2 RPAP3 RPGR RPGRIP1 RPGRIP1L RPIA RPL10A RPL12 RPL27 RPL35 RPP25 RPS13 RPS14 RPS19 RPS27A RPS7 RPS9 RRAS RRP12 RSPH1 RSPH14 RSPH3 RSPH4A RSPH9 RSPO2 RSRC2 RTN4 RTTN RUSF1 RUVBL1 RUVBL2 S100B SAC3D1 SACK1D SARS2 SASS6 SAV1 SAXO6 SBDS SCCPDH SCLT1 SCN1A SCNN1B SCYL1 SDCCAG8 SEC22B SEC63 SELENBP1 SEMA7A SERINC5 SERPINA2 SERPINB5 SERPINB6 SERPINC1 SETD3 SF3B3 SFR1 SGPL1 SH2D3A SH2D5 SHD SHH SIGLEC6 SIRT2 SKA1 SKP1 SLAIN1 SLAIN2 SLC12A2 SLC12A8 SLC13A3 SLC25A10 SLC25A15 SLC25A3 SLC27A2 SLC2A13 SLC31A1 SLC35A5 SLC36A1 SLC47A2 SLC51B SLC6A19 SLC6A4 SLC75A1 SLC7A3 SLC8A3 SLCO4C1 SLF1 SLMAP SMAD1 SMAD4 SMAD7 SMC3 SMO SMOX SMPD2 SNAP25 SNAP91 SNCG SNRNP200 SNX10 SOCS1 SORBS1 SOS1 SPA17 SPAG16 SPAG17 SPAG6 SPAG8 SPAST SPATA17 SPATA4 SPATA6 SPATA7 SPATC1 SPATC1L SPDYA SPEF1 SPEF2 SPICE1 SPINK7 SPMIP6 SPTAN1 SPTBN5 SPTLC1 SRGN SRSF7 SSNA1 SSTR3 SSX2IP STARD9 STAT3 STIL STIP1 STK24 STK3 STK32A STK36 STK38L STOML3 STPG2 STX3 STX8 STXBP1 SUCLG1 SUFU SUMF2 SUN2 SUSD2 SYK SYNE1 SYNE2 SYTL4 TACC1 TACC2 TACC3 TAPT1 TAS1R1 TBC1D30 TBC1D31 TBC1D7 TBC1D9 TBCCD1 TBCE TBCEL TBX1 TBX18 TCEA2 TCF4 TCF7L2 TCHH TCHP TCL1A TCP1 TCTN1 TCTN2 TCTN3 TDRKH TECTA TEK TEKT1 TEKT2 TEKT3 TEKT4 TEKT5 TERB2 TEX12 TEX26 TEX9 TF TFAP2A TGFB3 THAP6 THAP7 THG1L TIRAP TLN1 TM9SF3 TMED5 TMED7 TMEM132C TMEM138 TMEM17 TMEM177 TMEM209 TMEM216 TMEM231 TMEM237 TMEM43 TMEM63C TMEM67 TMT1A TMX2 TNFAIP3 TNIP1 TNKS TNKS2 TNPO1 TNRC6B TOGARAM1 TOM1 TOP2A TOP6BL TOPBP1 TOPORS TOX4 TP53 TPGS1 TPP2 TPPP2 TRAF5 TRANK1 TRAPPC10 TRAPPC14 TRAPPC3 TRAPPC9 TREX2 TRH TRIM13 TRIM2 TRIM32 TRIM38 TRIP10 TRIP11 TRIT1 TRNT1 TRPC4AP TRPM2 TSC1 TSEN2 TSFM TSKS TSPAN8 TSPYL2 TSPYL5 TSPYL6 TSSK1B TSSK2 TTBK2 TTC12 TTC19 TTC21B TTC29 TTC8 TTF2 TTI2 TTK TTLL10 TTLL3 TTLL4 TTLL5 TTLL6 TTLL9 TUBA1A TUBA1C TUBA4A TUBB2A TUBB2B TUBB3 TUBB4B TUBD1 TUBE1 TUBG1 TUBG2 TUBGCP2 TUBGCP3 TUBGCP4 TUBGCP5 TUBGCP6 TUFT1 TULP1 TULP3 TWSG1 TXLNA TXNDC9 TXNL1 TYSND1 U2SURP UBA1 UBA52 UBASH3B UBC UBQLN4 UGDH UGP2 ULK4 UMOD UNC119 UNC5CL UQCC6 UQCRC2 UQCRFS1 UQCRH UQCRHL URGCP USF3 USH1C USH1G USH2A USP14 USP19 USP2 USP21 USP25 USP37 UXT VANGL1 VAPB VASH1 VAV3 VCL VDAC3 VHL VMO1 VMP1 VPS35 VPS37A VPS37B WASF1 WDPCP WDR1 WDR19 WDR3 WDR35 WDR37 WDR48 WDR83 WDTC1 WEE2 WHR1 WHRN WRAP73 XPNPEP1 XPNPEP3 XPO1 XPO7 YIF1A YPEL1 YPEL2 YPEL4 YPEL5 YWHAB YWHAE YWHAQ ZC3H8 ZCCHC12 ZDHHC24 ZFAND1 ZFP36L1 ZFP90 ZFP92 ZFYVE26 ZMYND12 ZNF112 ZNF267 ZNF274 ZNF280D ZNF365 ZNF366 ZNF423 ZNF701 ZNF76 ZNF766 ZNRD2 ZRANB3 ZW10

Column: EMBJ-38-e101109-s006.xlsx-comparison_details-Firat-karalar_BioID_Firat-Karalar_2014_Conkar_et_al_2017
Caption: al for all baits (top left) or individual satellite components, as indicated (details in **Table EV4**)  Table EV4  Click here for additional data file
Genes (125): A2ML1 ABLIM1 ALMS1 APC AURKA C2CD3 CACYBP CCDC138 CCDC14 CCDC15 CCDC57 CCDC66 CCDC93 CCHCR1 CCNB2 CCP110 CDC7 CDK1 CDK5RAP2 CEP120 CEP128 CEP131 CEP152 CEP192 CEP250 CEP290 CEP295 CEP350 CEP43 CEP55 CEP57 CEP63 CEP72 CEP85 CEP97 CKAP2 CKAP5 CLASP1 CNTROB COMMD8 CPAP CSPP1 CYLD DDX3X DEUP1 DOCK7 DVL2 EIF5 ENTR1 FAM184A FBXW11 GOPC GSDMA GTSE1 HAUS2 HAUS8 HDLBP HSPA1A HSPA1L HSPA8 IFT20 IQSEC1 KIAA0586 KIAA0753 KIAA1671 KIF14 KIF2A KIF7 KIZ LYAR LZTS2 MAGED1 MAP4 MAP7D2 MAP7D3 MARK3 MIB1 MPHOSPH9 MRE11 MTHFD1L MYCBP2 MYO9A NEDD1 NIN NKTR ODF2 OFD1 PCM1 PCNT PIBF1 PJA1 PJA2 PLK1 PLK4 POC5 PRP4K PUM1 SACK1H SASS6 SIPA1L1 SKA3 SPAG5 SPATA2 SPICE1 SQSTM1 SSX2IP STIL STIP1 STUB1 SYNM THOC7 TJP1 TNIK TRIM37 TTC1 TTK TUBA1A TUBA1B TUBG1 UBB UBE2O USP42 USP54 WASHC2A ZWINT

Column: EMBJ-38-e101109-s006.xlsx-comparison_details-Andersen_Centriole_DB_Andersen_2003_Jakobsen_2011
Caption: al for all baits (top left) or individual satellite components, as indicated (details in **Table EV4**)  Table EV4  Click here for additional data file
Genes (176): ACTR10 ACTR1A ACTR1B AKAP9 ALMS1 ANKRD26 ARRB2 AURKA BTBD8 BTN3A3 C2CD3 CCDC102A CCDC14 CCDC15 CCDC34 CCDC61 CCDC77 CCHCR1 CCNB2 CCP110 CCSAP CCSER2 CDC14A CENPU CEP104 CEP112 CEP120 CEP128 CEP131 CEP135 CEP152 CEP162 CEP164 CEP170 CEP19 CEP192 CEP20 CEP250 CEP290 CEP295 CEP350 CEP41 CEP43 CEP44 CEP55 CEP57 CEP57L1 CEP63 CEP68 CEP70 CEP72 CEP76 CEP78 CEP83 CEP85 CEP85L CEP89 CEP95 CEP97 CETN2 CETN3 CHST15 CKAP2 CKAP2L CKAP5 CLASP1 CLIP1 CNTROB CROCC CSNK1A1 CSNK1D CSPP1 DCTN1 DCTN2 DCTN3 DCTN4 DCTN5 DCTN6 DDHD2 DENND3 DLGAP5 DYNC1H1 DYNC1LI1 DYNC1LI2 DYNLL1 DYNLL2 DYNLRB1 FAM161A FBF1 FBXW11 FRMD5 G6PD GOLGA3 GP1BA GSK3B HAUS1 HAUS2 HAUS3 HAUS4 HAUS5 HAUS6 HAUS7 HAUS8 HYLS1 IFFO2 IQCB1 IRAK1BP1 KIAA0586 KIAA0753 KIF2A LGI2 LRRC45 LRRCC1 MAPRE1 MCM3 MIB1 MIIP MPHOSPH9 NAV1 NDE1 NEDD1 NEK1 NEK2 NME7 NOG OAZ1 ODF2 OFD1 PAFAH1B1 PCDH19 PCDHB15 PCM1 PCNT PDE4DIP PDPN PIBF1 PLK1 PLK4 POC1A POC1B POC5 PPP2R3C PRICKLE3 PRKACA PRKACB PRKAR2A PRKAR2B PSMC1 RAP1GAP2 RPGRIP1L RTTN SASS6 SAXO6 SCLT1 SDCCAG8 SERPINB6 SETD3 SLAIN1 SLAIN2 SPICE1 SSNA1 STIL TBC1D31 TCHP TNFAIP3 TPGS1 TRAF5 TREX2 TUBG1 TUBGCP2 TUBGCP3 TUBGCP4 TUBGCP5 TUBGCP6 TWSG1 WRAP73

Column: EMBJ-38-e101109-s006.xlsx-Single_Satellites-Firat_data-Flag-BirA_CCDC14
Caption: al for all baits (top left) or individual satellite components, as indicated (details in **Table EV4**)  Table EV4  Click here for additional data file
Genes (112): ALMS1 ANKRD26 ARHGEF6 ARHGEF7 BBS4 BICD2 C2CD3 CCDC138 CCDC18 CCDC22 CCDC61 CCDC66 CCDC77 CCNB2 CCP110 CDK5RAP2 CEP120 CEP128 CEP131 CEP135 CEP152 CEP162 CEP192 CEP20 CEP290 CEP295 CEP350 CEP55 CEP57L1 CEP63 CEP72 CEP85 CEP85L CEP89 CEP97 CNTROB COMMD3 CPAP CSNK1D CSNK1E CSPP1 CYLD DLG5 ENTR1 FAM184A FAM193A GIGYF1 GIT1 GIT2 HAUS1 HAUS2 HAUS3 HAUS4 HAUS5 HAUS6 HAUS7 HAUS8 IFT57 IFT74 IFT81 KIAA0753 KIAA1328 KIAA1671 KIF7 KIZ KNSTRN LRRCC1 LUZP1 LZTS2 MAD2L2 MED4 MIB1 MIB2 MIS18BP1 MPHOSPH9 NCKAP5L NCKIPSD NDC80 NIN NME7 ODF2 OFD1 PASK PCM1 PCNT PDZRN3 PIBF1 PLEKHG1 POC5 RPGRIP1L SANBR SAV1 SCLT1 SPAG5 SPATA2 SPATA24 SPICE1 SSX2IP STXBP4 TBC1D19 TBC1D31 TCHP TEX9 TNRC6A TNRC6B TRIM27 TRIM37 TTLL1 TTLL5 TXLNA USP54 WRAP73

Column: EMBJ-38-e101109-s006.xlsx-Single_Satellites-Firat_data-CCDC14-Firat-Karalar_2014
Caption: al for all baits (top left) or individual satellite components, as indicated (details in **Table EV4**)  Table EV4  Click here for additional data file
Genes (24): CCDC138 CCNB2 CDK1 CEP43 CEP55 CEP63 CEP72 CEP85 CNTROB COMMD8 ENTR1 HAUS2 HAUS8 MAGED1 MPHOSPH9 OFD1 PCM1 PIBF1 SKA3 SPAG5 STIP1 THOC7 TRIM37 ZWINT

Column: EMBJ-38-e101109-s006.xlsx-Single_Satellites-Firat_data-Flag-BirA_CEP63
Caption: al for all baits (top left) or individual satellite components, as indicated (details in **Table EV4**)  Table EV4  Click here for additional data file
Genes (132): AGO2 AKTIP ALMS1 ANKRD26 ARHGEF7 BICD1 C10orf88 C2CD3 CAMSAP3 CCDC138 CCDC14 CCDC18 CCDC22 CCDC66 CCDC77 CCHCR1 CCNB2 CDK5RAP2 CDR2 CEP120 CEP128 CEP131 CEP135 CEP152 CEP162 CEP192 CEP20 CEP290 CEP295 CEP350 CEP55 CEP57 CEP57L1 CEP72 CEP85 CEP85L CEP97 CNTLN CNTROB CPAP CSPP1 CYLD DAB2IP DLG5 ENTR1 FAM184A FAM193A FHIP2A GIT1 GPATCH1 HAUS1 HAUS2 HAUS3 HAUS4 HAUS5 HAUS6 HAUS7 HMMR HOOK1 HOOK3 IFT56 IFT57 IFT74 IFT81 KIAA0753 KIAA1328 KIAA1671 KIF14 KIF7 KIZ LCA5 LUZP1 LZTS2 MED4 MIB1 MPHOSPH9 MYO5C NAV1 NCKAP5L NDC80 NIN NME7 ODF2 ODF2L OFD1 PCM1 PCNT PIBF1 PLEKHG1 POC5 RALGAPA1 RALGAPB RGPD8 RPGRIP1L SACK1H SASS6 SCLT1 SDCCAG8 SHKBP1 SIPA1L1 SPAG5 SPATA2 SPATA24 SPC25 SPICE1 SSX2IP STXBP4 TACC3 TANK TBC1D15 TBC1D17 TBC1D31 TBK1 TCHP TEX9 TNIP1 TNRC6A TRAF7 TRIM27 TRIM37 TRIM56 TSG101 TTK TTLL5 TXLNA TXLNG UBR5 USP54 VPS54 WDCP WDR90 WRAP73

Column: EMBJ-38-e101109-s006.xlsx-Single_Satellites-Firat_data-CEP63-Firat-Karalar_2014
Caption: al for all baits (top left) or individual satellite components, as indicated (details in **Table EV4**)  Table EV4  Click here for additional data file
Genes (24): ALMS1 APC C2CD3 CCDC138 CCDC14 CEP128 CEP131 CEP152 CEP192 CEP350 CEP57 CEP85 CSPP1 KIAA0753 KIF7 LZTS2 NIN OFD1 PCM1 PCNT PIBF1 SIPA1L1 SPICE1 TNIK

Column: EMBJ-38-e101109-s006.xlsx-Single_Satellites-Firat_data-Flag-BirA_Kiaa0753
Caption: al for all baits (top left) or individual satellite components, as indicated (details in **Table EV4**)  Table EV4  Click here for additional data file
Genes (98): AIP ALG13 ANKRD26 BAG4 BAG5 C2CD3 CAMSAP3 CCDC138 CCDC14 CCDC18 CCDC66 CCDC77 CCNB2 CCP110 CDK5RAP2 CEP120 CEP131 CEP152 CEP162 CEP192 CEP20 CEP290 CEP295 CEP350 CEP55 CEP63 CEP72 CEP78 CEP85 CEP95 CEP97 CKAP2 CLASP1 CNTROB CPAP CSPP1 CYLD DIAPH3 FAM193A GTSE1 HAUS1 HAUS2 HAUS3 HAUS4 HAUS5 HAUS6 HAUS7 HAUS8 HMMR IFT22 IFT74 IFT81 IPO8 KAT7 KIAA0586 KIAA1217 KIAA1671 KIF7 LTV1 LZTS2 MAP1S MAP7 MAP7D1 MAP7D2 MAP7D3 MED4 MIB1 MPHOSPH9 MTCL2 MTUS1 NAV1 NDC80 NIN NME7 OFD1 PCM1 PCNT PDZD11 PIBF1 PLEKHA5 PLEKHG1 POC1B RPGRIP1L SCAPER SECISBP2 SPATA24 SPICE1 SSX2IP TBC1D31 TCHP TDRD3 TEX9 TRIM36 TRIM37 TTLL5 TXLNG UXT WRAP73

Column: EMBJ-38-e101109-s006.xlsx-Single_Satellites-Firat_data-KIAA0753-Firat-Karalar_2014
Caption: al for all baits (top left) or individual satellite components, as indicated (details in **Table EV4**)  Table EV4  Click here for additional data file
Genes (37): ABLIM1 ALMS1 CCDC138 CCDC15 CCP110 CDK1 CEP131 CEP152 CEP350 CEP43 CEP55 CEP63 CEP72 CKAP2 CSPP1 DVL2 GOPC GTSE1 KIAA0586 KIZ MAGED1 MAP7D2 MAP7D3 MPHOSPH9 OFD1 PCM1 PIBF1 PJA1 PJA2 POC5 PUM1 SPAG5 SQSTM1 STIP1 STUB1 TRIM37 UBE2O

Column: EMBJ-38-e101109-s006.xlsx-Single_Satellites-Firat_data-Flag-BirA_CEP72
Caption: al for all baits (top left) or individual satellite components, as indicated (details in **Table EV4**)  Table EV4  Click here for additional data file
Genes (125): ANKRD26 BICD1 BICD2 C2CD3 CAMSAP3 CCDC112 CCDC138 CCDC14 CCDC18 CCDC22 CCDC57 CCDC61 CCDC66 CCDC77 CCNB2 CCP110 CDK5RAP2 CEP120 CEP128 CEP131 CEP135 CEP152 CEP162 CEP164 CEP192 CEP20 CEP290 CEP295 CEP350 CEP55 CEP57L1 CEP63 CEP85 CEP85L CEP89 CEP95 CEP97 CNTROB CPAP CSNK1E CSPP1 CYLD DAPK3 DHX9 DLG5 DRC4 EIF4ENIF1 ENTR1 FAM184A GGA1 GIGYF1 GPATCH1 HAUS1 HAUS2 HAUS3 HAUS4 HAUS5 HAUS6 HAUS7 HAUS8 IFT22 IFT56 IFT57 IFT74 IFT81 IQCB1 IQCC KDELR1 KIAA0753 KIAA1328 KIAA1671 KIF7 KIZ LATS2 LRRCC1 LRRFIP2 LUZP1 LZTS2 MAGED1 MARF1 MED4 MIB1 MIS18BP1 MPHOSPH9 MTCL2 NAV1 NCKAP5L NDC80 NIN NME7 NUF2 ODF2 ODF2L OFD1 PCM1 PCNT PIBF1 PLEKHG1 PROSER3 RPGRIP1L RRM2 SCLT1 SIPA1L1 SIPA1L2 SMG7 SPATA2 SPATA24 SPICE1 SSX2IP TBC1D31 TCHP TEX9 TNRC6A TNRC6B TOGARAM1 TRIM27 TRIP6 TTK TTLL5 TXLNA TXLNG USP54 VPS53 WDR90 WRAP73

Column: EMBJ-38-e101109-s006.xlsx-Single_Satellites-Firat_data-CEP72-Conkar_2017
Caption: al for all baits (top left) or individual satellite components, as indicated (details in **Table EV4**)  Table EV4  Click here for additional data file
Genes (23): ABLIM1 CCDC15 CCDC66 CCDC93 CEP131 CEP290 CEP55 CEP85 CSPP1 FAM184A GTSE1 KIZ LZTS2 MPHOSPH9 OFD1 PCM1 PIBF1 SKA3 SSX2IP SYNM TTC1 UBB WASHC2A

Column: EMBJ-38-e101109-s006.xlsx-Single_Satellites-Firat_data-Flag-BirA_CCDC66
Caption: al for all baits (top left) or individual satellite components, as indicated (details in **Table EV4**)  Table EV4  Click here for additional data file
Genes (149): ALMS1 AMOTL1 ANKRD26 APC ARMC9 BICD1 BICD2 BTF3 C2CD3 CAMSAP3 CCDC138 CCDC14 CCDC18 CCDC22 CCDC61 CCDC77 CCNB2 CCP110 CCSER2 CDC123 CDK5RAP2 CDKN2A CDR2 CEP104 CEP112 CEP120 CEP128 CEP131 CEP135 CEP152 CEP162 CEP192 CEP20 CEP290 CEP295 CEP350 CEP41 CEP55 CEP63 CEP72 CEP85 CEP85L CEP89 CEP95 CEP97 CNTROB CPAP CSPP1 CUL3 CYLD DHX35 DLG5 DTNA DVL2 EIF4ENIF1 ENTR1 FAM193A GOPC GPATCH1 HAUS1 HAUS2 HAUS3 HAUS4 HAUS5 HAUS6 HAUS7 HAUS8 HERC2 HMMR IFT56 IFT57 IFT74 IFT81 IPO8 IQCB1 KDELR1 KIAA0753 KIAA1671 KIF7 KNSTRN LUZP1 LZTS2 MAP7 MAP7D3 MCM10 MED4 MIB1 MIS18BP1 MPHOSPH9 MTCL2 NAV1 NCKAP5L NDC80 NEDD1 NIN NME7 NPHP4 NUP160 NUP37 NUP43 ODF2 ODF2L OFD1 PATJ PCM1 PCNT PDZD11 PDZRN3 PEF1 PIBF1 PLEKHA5 PLEKHG1 PLK1 POC1A POC1B POC5 PTPN14 RASSF8 RPGRIP1L SCLT1 SENP2 SIPA1L1 SIPA1L2 SIRT2 SMG7 SPAG5 SPATA2 SPATA24 SPICE1 SSX2IP STK24 STXBP4 SYNM TBC1D31 TCHP TEX9 TJP1 TNRC6A TOGARAM1 TRIM26 TRIM36 TRIM37 TTLL5 TXLNG USP54 WDCP WDR83 WDR90 WRAP73

Column: EMBJ-38-e101109-s006.xlsx-Single_Satellites-Firat_data-CCDC66-Conkar_2017
Caption: al for all baits (top left) or individual satellite components, as indicated (details in **Table EV4**)  Table EV4  Click here for additional data file
Genes (20): ALMS1 CCDC138 CEP131 CEP152 CEP290 CKAP5 DDX3X EIF5 HDLBP HSPA1A HSPA1L HSPA8 MAP4 MPHOSPH9 MRE11 OFD1 PCM1 TJP1 TUBA1A TUBA1B
